Gene lists read by software from the paper's tables and supplementary files (Rummagene). Names were converted to human gene symbols, whatever the organism studied; row order is not kept.

Genes (5): F10, F11, F12, F2, F9
Column: 40850_2025_Article_242.nxml-Table_6-Individual_ID

Paper: PMC12529834
